Gene lists read by software from the paper's tables and supplementary files (Rummagene). Names were converted to human gene symbols, whatever the organism studied; row order is not kept.

Genes (19): ABCB5 ARRB2 CD74 CYP1B1 HMGA2 IGF1 IRAK4 LCN2 LOXL2 MCTS1 MSI2 PBX1 PLXNA4 PTCH1 PTP4A1 RUNX2 TFAP2C TK2 WNT7B
Column: ott-11-2319.nxml--Gene_symbol
Caption: Potential targets predicted by both TargetScan and miRWalk2.0 softwareLCN2MSI2LOXL2HMGA2ABCB5PTP4A1WNT7BPBX1TFAP2CARRB2PLXNA4RUNX2MCTS1CYP1B1CD74TK2IGF1PTCH1IRAK4

Paper: PMC5923219
